Gene lists read by software from the paper's tables and supplementary files (Rummagene). Names were converted to human gene symbols, whatever the organism studied; row order is not kept.

Genes (10): ALDH3A2 EMB ERICH1 HLA-C KRABD5 MTX2 PLEKHM2 PLIN4 RNF13 SENP2
Column: atm-08-21-1375.nxml--Gene_name
Caption: The top 4 upregulated and 6 downregulated circRNAs were selected for verification by qRT-PCR (**Table 3**)  Selected top 10 altered expression of circRNAs in OLK tissues by FCHLA-CPLIN4MTX2RNF13SENP2PLEKHM2ERICH1EMBALDH3A2ZNF720

Paper: PMC7723659
